Paper: PMC12123483
Gene lists read by software from the paper's tables and supplementary files (Rummagene). Names were converted to human gene symbols, whatever the organism studied; row order is not kept.

Column: crc-24-0025_supplementary_table_s4_suppst4.xlsx-Sheet1-Gene
Genes (13): PGK1 PLOD2 LDHA VEGFA PFKFB3 CA9 NDRG1 PDK1 EGLN3 PFKFB4 DDIT4 BNIP3L P4HA1
